Source: Rummagene, which extracts columns of genes from supplementary tables. Genes are given as human symbols even where the study used another organism, and not in the table's order.

Genes (5): ATF4, CES1, DDIT3, FAIM2, SLC26A2
Column: v1.xml-Table_2-Name

Paper: PMC13687333
